Paper: PMC12646447
Source: Rummagene, which extracts columns of genes from supplementary tables. Genes are given as human symbols even where the study used another organism, and not in the table's order.

Column: pone.0335809.s004.docx-0-ABL1
Genes (108): VHL, MAP2K2, PDGFRA, FGFR2, PPM1D, LTB, MAPK3, IDH2, LRP1B, PRKD2, KRAS, ERBB4, SRSF2, CDK6, PIK3R1, ROS1, MDM2, DIS3, SMARCB1, KEAP1, TET2, BCR, PIK3CA, MAP2K1, EGFR, ARID1A, IDH1, APC, RET, AXL, MLH1, ATM, TSC1, MYCN, NOTCH2, NF1, SMAD4, FGFR4, WT1, HRAS, BRCA1, TGFBR2, TCF7L2, ALK, FLT3, GNAQ, CD274, CD79B, ERBB2, GNAS, KLHL6, NTRK1, MYC, SDHA, PARP1, CTNNB1, JAK3, FGFR3, EGR1, KMT2D, IGLL5, TP53, MYD88, BRAF, DUSP2, SRC, CSF1R, STAT3, UGT1A1, PTEN, MAPK1, KMT2C, CHEK2, FBXW7, CDK4, AMER1, AKT1, SOX9, NOTCH1, FGFR1, RB1, BRCA2, H1-4, SF3B1, NTRK2, PTPN11, JAK2, KDR, SMO, NFE2L2, CDH1, PDGFRB, BCL2, NTRK3, STK11, EZH2, GNA11, CCND1, KIT, DNMT3A, CDKN2A, ERBB3, ASXL1, RNF43, TSC2, NRAS, MTOR, MET
